Paper: PMC11850904
Source: Rummagene, which extracts columns of genes from supplementary tables. Genes are given as human symbols even where the study used another organism, and not in the table's order.

Column: 44319_2025_371_MOESM3_ESM.xlsx-Dataset_EV1-Gene
Genes (1610): ADNP ADNP2 AEBP2 AFF1 AFF2 AFF3 AFF4 AHCTF1 AHR AHRR AIRE AKNA ALX1 ALX3 ALX4 ANHX ANKRD30A AR ARGFX ARID1A ARID1B ARID2 ARID3A ARID3B ARID3C ARID4A ARID4B ARID5A ARID5B ARNT ARNT2 ARX ASCL1 ASCL2 ASCL3 ASCL4 ASCL5 ATF1 ATF2 ATF3 ATF4 ATF5 ATF6 ATF6B ATF7 ATMIN ATOH1 ATOH7 ATOH8 BACH1 BACH2 BARHL1 BARHL2 BARX1 BARX2 BATF BATF2 BATF3 BAZ2A BAZ2B BBX BCL11A BCL11B BCL6 BCL6B BCLAF1 BHLHA15 BHLHA9 BHLHE22 BHLHE23 BHLHE40 BHLHE41 BLZF1 BMAL1 BMAL2 BNC1 BNC2 BSX CAMTA1 CAMTA2 CAPN15 CARF CARHSP1 CASZ1 CBFB CC2D1A CCDC169-SOHLH2 CCDC88A CDC5L CDIP1 CDX1 CDX2 CDX4 CEBPA CEBPB CEBPD CEBPE CEBPG CEBPZ CENPA CENPT CIC CIZ1 CLOCK CNBP CPEB1 CREB1 CREB3 CREB3L1 CREB3L2 CREB3L3 CREB3L4 CREB5 CREBL2 CREBRF CREBZF CREM CRX CSDC2 CSDE1 CSRNP1 CSRNP2 CSRNP3 CTCF CTCFL CUX1 CUX2 DACH1 DACH2 DBP DBX1 DBX2 DDIT3 DEAF1 DLX1 DLX2 DLX3 DLX4 DLX5 DLX6 DMBX1 DMRT1 DMRT2 DMRT3 DMRTA1 DMRTA2 DMRTB1 DMRTC1 DMRTC1B DMRTC2 DMTF1 DNAJC1 DNAJC2 DPRX DUXA E2F1 E2F2 E2F3 E2F4 E2F5 E2F6 E2F7 E2F8 E4F1 EBF1 EBF2 EBF3 EBF4 EGR1 EGR2 EGR3 EGR4 EHF ELF1 ELF2 ELF3 ELF4 ELF5 ELK1 ELK3 ELK4 EMX1 EMX2 EN1 EN2 EOMES EPAS1 ERF ERG ESR1 ESR2 ESRRA ESRRB ESRRG ESX1 ETS1 ETS2 ETV1 ETV2 ETV3 ETV3L ETV4 ETV5 ETV6 ETV7 EVX2 FAM170A FERD3L FEV FEZF1 FEZF2 FIGLA FIZ1 FLI1 FOS FOSB FOSL1 FOSL2 FOXA1 FOXA2 FOXA3 FOXB1 FOXB2 FOXC1 FOXC2 FOXD1 FOXD2 FOXD3 FOXD4 FOXD4L1 FOXD4L3 FOXD4L4 FOXD4L5 FOXD4L6 FOXE1 FOXE3 FOXF1 FOXF2 FOXG1 FOXH1 FOXI1 FOXI2 FOXI3 FOXJ1 FOXJ2 FOXJ3 FOXK1 FOXK2 FOXL1 FOXL2 FOXM1 FOXN1 FOXN2 FOXN3 FOXN4 FOXO1 FOXO3 FOXO4 FOXO6 FOXP1 FOXP2 FOXP3 FOXP4 FOXQ1 FOXR1 FOXR2 FOXS1 GABPA GABPB1 GABPB2 GATA1 GATA2 GATA3 GATA4 GATA5 GATA6 GATAD1 GATAD2A GATAD2B GBX1 GBX2 GCFC2 GCM1 GCM2 GFI1 GFI1B GLI1 GLI2 GLI3 GLI4 GLIS1 GLIS2 GLIS3 GLMP GMEB1 GMEB2 GON4L GPBP1 GPBP1L1 GRHL1 GRHL2 GRHL3 GSC GSX1 GSX2 GTF2I GTF2IRD1 GTF2IRD2 GTF2IRD2B GTF3A GZF1 HAND1 HAND2 HBP1 HDX HELT HES1 HES2 HES3 HES4 HES5 HES6 HES7 HESX1 HEY1 HEY2 HEYL HHEX HIC1 HIC2 HIF1A HIF3A HINFP HIVEP1 HIVEP2 HIVEP3 HLF HLX HMBOX1 HMG20A HMG20B HMGA1 HMGA2 HMGB1 HMGB2 HMGB3 HMGB4 HMGXB3 HMGXB4 HMX1 HMX2 HMX3 HNF1A HNF1B HNF4A HNF4G HOMEZ HOPX HOXA1 HOXA10 HOXA11 HOXA13 HOXA2 HOXA3 HOXA4 HOXA5 HOXA6 HOXA7 HOXA9 HOXB1 HOXB13 HOXB2 HOXB3 HOXB4 HOXB5 HOXB6 HOXB7 HOXB8 HOXB9 HOXC10 HOXC11 HOXC12 HOXC13 HOXC4 HOXC5 HOXC6 HOXC8 HOXC9 HOXD1 HOXD10 HOXD11 HOXD13 HOXD3 HOXD4 HOXD8 HOXD9 HSF1 HSF2 HSF4 HSF5 HSFX1 HSFX2 HSFY1 HSFY2 ID1 ID2 ID3 ID4 IKZF1 IKZF2 IKZF3 IKZF4 IKZF5 INSM1 INSM2 IRF1 IRF2 IRF3 IRF4 IRF5 IRF6 IRF7 IRF8 IRF9 IRX1 IRX2 IRX3 IRX4 IRX5 IRX6 ISL1 ISL2 ISX JARID2 JAZF1 JDP2 JUN JUNB JUND KHSRP KIAA1549 KLF1 KLF10 KLF11 KLF12 KLF13 KLF14 KLF15 KLF16 KLF17 KLF2 KLF3 KLF4 KLF5 KLF6 KLF7 KLF8 KLF9 KMT2C KRABD5 L3MBTL1 L3MBTL3 L3MBTL4 LBX1 LBX2 LCOR LCORL LEF1 LEUTX LHX1 LHX2 LHX3 LHX4 LHX5 LHX6 LHX8 LHX9 LIN28A LIN28B LITAF LMX1A LMX1B LRRFIP1 LRRFIP2 LTF LYAR LYL1 MAEL MAF MAF1 MAFA MAFB MAFF MAFG MAFK MAX MAZ MBD1 MBD2 MBD3 MBD4 MECOM MECP2 MEF2A MEF2B MEF2C MEF2D MEIOSIN MEIS1 MEIS2 MEIS3 MEOX1 MEOX2 MESP1 MESP2 MGA MIDEAS MIER1 MIER3 MIS18BP1 MITF MIXL1 MKX MLLT10 MLX MLXIP MLXIPL MNT MNX1 MSC MSGN1 MSX1 MSX2 MTA1 MTA2 MTA3 MTF1 MXD1 MXD3 MXD4 MXI1 MYB MYBL1 MYBL2 MYC MYCL MYCN MYEF2 MYF5 MYF6 MYNN MYOD1 MYOG MYRF MYRFL MYSM1 MYT1 MYT1L MZF1 NANOG NANOGNB NCOA1 NCOR1 NCOR2 NEUROD1 NEUROD2 NEUROD4 NEUROD6 NEUROG1 NEUROG2 NEUROG3 NFAT5 NFATC1 NFATC2 NFATC3 NFATC4 NFE2 NFE2L1 NFE2L2 NFE2L3 NFIA NFIB NFIC NFIL3 NFIX NFKB1 NFKB2 NFRKB NFX1 NFXL1 NFYA NFYB NFYC NHLH1 NHLH2 NKRF NKX1-1 NKX1-2 NKX2-1 NKX2-2 NKX2-3 NKX2-4 NKX2-5 NKX2-6 NKX2-8 NKX3-1 NKX3-2 NKX6-1 NKX6-2 NME2 NOBOX NOTO NPAS1 NPAS2 NPAS3 NPAS4 NR0B1 NR0B2 NR1D1 NR1D2 NR1H2 NR1H3 NR1H4 NR1I2 NR1I3 NR2C1 NR2C2 NR2E1 NR2E3 NR2F1 NR2F2 NR2F6 NR3C1 NR3C2 NR4A1 NR4A2 NR4A3 NR5A1 NR5A2 NR6A1 NRF1 NRL OLIG1 OLIG2 OLIG3 ONECUT1 ONECUT2 ONECUT3 OSR1 OSR2 OTP OTX1 OTX2 OVOL1 OVOL2 OVOL3 PARP12 PATZ1 PAX1 PAX2 PAX3 PAX4 PAX5 PAX6 PAX7 PAX8 PAX9 PAXBP1 PBRM1 PBX1 PBX2 PBX3 PBX4 PDX1 PEG3 PGR PHB1 PHOX2A PHOX2B PHTF1 PIAS1 PIAS2 PIAS3 PIAS4 PITX1 PITX2 PITX3 PKNOX1 PKNOX2 PLAG1 PLAGL1 PLAGL2 PLEK PLSCR1 PMS1 POU1F1 POU2F1 POU2F2 POU2F3 POU3F1 POU3F2 POU3F3 POU3F4 POU4F1 POU4F2 POU4F3 POU5F1 POU5F1B POU5F2 POU6F1 POU6F2 PPARA PPARD PPARG PRDM1 PRDM10 PRDM11 PRDM12 PRDM13 PRDM14 PRDM15 PRDM16 PRDM2 PRDM4 PRDM5 PRDM6 PRDM8 PRDM9 PREB PROP1 PROX1 PROX2 PRRX1 PRRX2 PTF1A PURA PURB PURG RAG1 RARA RARB RARG RAX RAX2 RBAK RBCK1 RBPJ RBPJL RCOR1 RCOR2 RCOR3 REL RELA RELB REPIN1 RERE REST RFX1 RFX2 RFX3 RFX4 RFX5 RFX6 RFX7 RFX8 RFXANK RHOXF1 RHOXF2 RHOXF2B RLF RORA RORB RORC RREB1 RUNX1 RUNX2 RUNX3 RXRA RXRB RXRG SALL1 SALL2 SALL3 SALL4 SAMD11 SATB1 SATB2 SCRT1 SCRT2 SCX SEBOX SETBP1 SETDB1 SETDB2 SFPQ SHOX SHOX2 SIM1 SIM2 SIX1 SIX2 SIX3 SIX4 SIX5 SIX6 SLC2A4RG SMAD1 SMAD2 SMAD3 SMAD4 SMAD5 SMAD6 SMAD7 SMAD9 SMARCA1 SMARCAL1 SMARCC1 SMARCC2 SMARCE1 SNAI1 SNAI2 SNAI3 SNAPC4 SOHLH1 SOHLH2 SON SOX1 SOX10 SOX11 SOX12 SOX13 SOX14 SOX15 SOX17 SOX18 SOX2 SOX21 SOX3 SOX30 SOX4 SOX5 SOX6 SOX7 SOX8 SOX9 SP1 SP100 SP110 SP140 SP140L SP2 SP3 SP4 SP5 SP6 SP7 SP8 SP9 SPDEF SPI1 SPIB SPIC SPZ1 SREBF1 SREBF2 SRF SRY SSRP1 ST18 STAT1 STAT2 STAT3 STAT4 STAT5A STAT5B STAT6 SUB1 TADA2A TADA2B TAL1 TAL2 TAX1BP1 TBR1 TBX1 TBX10 TBX15 TBX18 TBX19 TBX2 TBX20 TBX21 TBX22 TBX3 TBX4 TBX5 TBX6 TCF12 TCF15 TCF19 TCF21 TCF23 TCF24 TCF25 TCF3 TCF4 TCF7 TCF7L1 TCF7L2 TCFL5 TEAD1 TEAD2 TEAD3 TEAD4 TEF TERF1 TERF2 TET2 TFAM TFAP2A TFAP2B TFAP2C TFAP2D TFAP2E TFAP4 TFB1M TFCP2 TFCP2L1 TFDP1 TFDP2 TFDP3 TFE3 TFEB TFEC TGIF1 TGIF2 TGIF2LX TGIF2LY THAP1 THAP10 THAP11 THAP2 THAP3 THAP4 THAP5 THAP6 THAP7 THAP8 THAP9 THRA THRB THYN1 TLX1 TLX2 TLX3 TMF1 TOX TOX2 TOX3 TOX4 TP53 TP63 TP73 TPRX1 TRERF1 TRPS1 TSC22D1 TSC22D2 TSC22D3 TSC22D4 TSHZ1 TSHZ2 TSHZ3 TTF1 TUB TULP1 TULP2 TULP3 TULP4 TWIST1 TWIST2 UBP1 UBTF UBTFL1 UNCX USF1 USF2 VAX1 VAX2 VDR VENTX VEZF1 VSX1 VSX2 WDHD1 WIZ WT1 XBP1 XPA YBX1 YBX2 YBX3 YEATS4 YY1 YY2 ZBED1 ZBED2 ZBED3 ZBED4 ZBED5 ZBED6 ZBTB1 ZBTB10 ZBTB11 ZBTB12 ZBTB14 ZBTB16 ZBTB17 ZBTB18 ZBTB2 ZBTB20 ZBTB21 ZBTB22 ZBTB24 ZBTB25 ZBTB26 ZBTB3 ZBTB32 ZBTB33 ZBTB34 ZBTB35 ZBTB37 ZBTB38 ZBTB39 ZBTB4 ZBTB40 ZBTB41 ZBTB42 ZBTB43 ZBTB44 ZBTB45 ZBTB46 ZBTB47 ZBTB48 ZBTB49 ZBTB5 ZBTB6 ZBTB7A ZBTB7B ZBTB7C ZBTB8A ZBTB8B ZEB1 ZEB2 ZFAT ZFHX2 ZFHX3 ZFHX4 ZFP1 ZFP14 ZFP2 ZFP28 ZFP3 ZFP30 ZFP36L1 ZFP36L2 ZFP37 ZFP41 ZFP42 ZFP57 ZFP62 ZFP64 ZFP69 ZFP69B ZFP82 ZFP90 ZFP91 ZFP92 ZFPM1 ZFPM2 ZFTA ZFX ZFY ZGLP1 ZGPAT ZHX1 ZHX2 ZHX3 ZIC1 ZIC2 ZIC3 ZIC4 ZIC5 ZIK1 ZIM2 ZIM3 ZKSCAN1 ZKSCAN2 ZKSCAN3 ZKSCAN4 ZKSCAN5 ZKSCAN7 ZKSCAN8 ZMIZ1 ZMIZ2 ZNF10 ZNF100 ZNF101 ZNF107 ZNF112 ZNF114 ZNF117 ZNF12 ZNF121 ZNF124 ZNF132 ZNF133 ZNF134 ZNF135 ZNF136 ZNF138 ZNF14 ZNF140 ZNF141 ZNF142 ZNF143 ZNF146 ZNF148 ZNF154 ZNF155 ZNF157 ZNF16 ZNF160 ZNF165 ZNF169 ZNF17 ZNF174 ZNF175 ZNF177 ZNF18 ZNF180 ZNF181 ZNF182 ZNF184 ZNF189 ZNF19 ZNF195 ZNF197 ZNF2 ZNF20 ZNF200 ZNF202 ZNF205 ZNF207 ZNF208 ZNF211 ZNF212 ZNF213 ZNF214 ZNF215 ZNF217 ZNF219 ZNF22 ZNF221 ZNF222 ZNF223 ZNF224 ZNF225 ZNF226 ZNF227 ZNF229 ZNF23 ZNF230 ZNF232 ZNF233 ZNF234 ZNF235 ZNF236 ZNF239 ZNF24 ZNF248 ZNF25 ZNF250 ZNF251 ZNF253 ZNF254 ZNF256 ZNF257 ZNF26 ZNF260 ZNF263 ZNF264 ZNF266 ZNF267 ZNF268 ZNF273 ZNF274 ZNF275 ZNF276 ZNF277 ZNF28 ZNF280A ZNF280B ZNF280C ZNF280D ZNF281 ZNF282 ZNF283 ZNF284 ZNF285 ZNF286A ZNF287 ZNF292 ZNF296 ZNF3 ZNF30 ZNF300 ZNF302 ZNF304 ZNF311 ZNF316 ZNF317 ZNF318 ZNF319 ZNF32 ZNF320 ZNF322 ZNF324 ZNF324B ZNF326 ZNF329 ZNF331 ZNF333 ZNF334 ZNF335 ZNF337 ZNF33A ZNF33B ZNF34 ZNF341 ZNF343 ZNF345 ZNF347 ZNF35 ZNF350 ZNF354A ZNF354B ZNF354C ZNF358 ZNF362 ZNF366 ZNF367 ZNF37A ZNF382 ZNF383 ZNF384 ZNF385A ZNF385B ZNF391 ZNF394 ZNF395 ZNF396 ZNF397 ZNF398 ZNF404 ZNF407 ZNF408 ZNF41 ZNF410 ZNF414 ZNF415 ZNF416 ZNF417 ZNF418 ZNF419 ZNF420 ZNF423 ZNF425 ZNF426 ZNF429 ZNF43 ZNF430 ZNF431 ZNF432 ZNF433 ZNF436 ZNF438 ZNF439 ZNF44 ZNF440 ZNF441 ZNF442 ZNF443 ZNF444 ZNF445 ZNF446 ZNF449 ZNF45 ZNF454 ZNF460 ZNF461 ZNF462 ZNF467 ZNF468 ZNF469 ZNF470 ZNF471 ZNF473 ZNF479 ZNF48 ZNF480 ZNF483 ZNF484 ZNF485 ZNF486 ZNF487 ZNF488 ZNF490 ZNF491 ZNF492 ZNF493 ZNF496 ZNF497 ZNF500 ZNF501 ZNF502 ZNF503 ZNF506 ZNF507 ZNF510 ZNF511 ZNF512 ZNF512B ZNF513 ZNF514 ZNF516 ZNF517 ZNF518A ZNF518B ZNF519 ZNF521 ZNF524 ZNF525 ZNF526 ZNF527 ZNF528 ZNF529 ZNF530 ZNF532 ZNF534 ZNF536 ZNF540 ZNF541 ZNF543 ZNF544 ZNF546 ZNF547 ZNF548 ZNF549 ZNF550 ZNF551 ZNF552 ZNF554 ZNF555 ZNF556 ZNF557 ZNF558 ZNF559 ZNF559-ZNF177 ZNF560 ZNF561 ZNF562 ZNF563 ZNF564 ZNF565 ZNF566 ZNF567 ZNF568 ZNF569 ZNF57 ZNF570 ZNF571 ZNF572 ZNF573 ZNF574 ZNF575 ZNF576 ZNF577 ZNF578 ZNF579 ZNF580 ZNF581 ZNF582 ZNF583 ZNF584 ZNF585A ZNF585B ZNF586 ZNF587 ZNF587B ZNF589 ZNF592 ZNF594 ZNF595 ZNF596 ZNF597 ZNF599 ZNF600 ZNF605 ZNF606 ZNF607 ZNF608 ZNF609 ZNF610 ZNF611 ZNF613 ZNF614 ZNF615 ZNF616 ZNF618 ZNF619 ZNF620 ZNF621 ZNF622 ZNF623 ZNF624 ZNF625 ZNF626 ZNF627 ZNF628 ZNF629 ZNF630 ZNF639 ZNF641 ZNF644 ZNF646 ZNF648 ZNF649 ZNF652 ZNF653 ZNF654 ZNF655 ZNF658 ZNF660 ZNF662 ZNF664 ZNF665 ZNF667 ZNF668 ZNF669 ZNF670 ZNF671 ZNF672 ZNF674 ZNF675 ZNF676 ZNF677 ZNF678 ZNF679 ZNF680 ZNF681 ZNF682 ZNF683 ZNF684 ZNF687 ZNF688 ZNF689 ZNF69 ZNF691 ZNF692 ZNF695 ZNF696 ZNF697 ZNF699 ZNF7 ZNF70 ZNF700 ZNF701 ZNF704 ZNF705A ZNF705B ZNF705D ZNF705G ZNF706 ZNF707 ZNF708 ZNF709 ZNF71 ZNF710 ZNF711 ZNF713 ZNF714 ZNF716 ZNF717 ZNF718 ZNF721 ZNF726 ZNF727 ZNF728 ZNF729 ZNF730 ZNF732 ZNF735 ZNF736 ZNF737 ZNF74 ZNF740 ZNF746 ZNF747 ZNF749 ZNF750 ZNF75A ZNF75D ZNF76 ZNF761 ZNF763 ZNF764 ZNF765 ZNF766 ZNF768 ZNF77 ZNF770 ZNF771 ZNF772 ZNF773 ZNF774 ZNF775 ZNF776 ZNF777 ZNF778 ZNF780A ZNF780B ZNF782 ZNF783 ZNF784 ZNF785 ZNF786 ZNF787 ZNF789 ZNF79 ZNF790 ZNF791 ZNF792 ZNF793 ZNF799 ZNF8 ZNF80 ZNF800 ZNF805 ZNF808 ZNF81 ZNF813 ZNF814 ZNF816 ZNF821 ZNF823 ZNF827 ZNF829 ZNF83 ZNF831 ZNF835 ZNF836 ZNF837 ZNF84 ZNF841 ZNF844 ZNF845 ZNF846 ZNF85 ZNF850 ZNF852 ZNF853 ZNF860 ZNF865 ZNF875 ZNF878 ZNF879 ZNF880 ZNF883 ZNF888 ZNF891 ZNF90 ZNF91 ZNF92 ZNF93 ZNF98 ZNF99 ZNFX1 ZSCAN1 ZSCAN10 ZSCAN12 ZSCAN16 ZSCAN18 ZSCAN2 ZSCAN20 ZSCAN21 ZSCAN22 ZSCAN23 ZSCAN25 ZSCAN26 ZSCAN29 ZSCAN30 ZSCAN31 ZSCAN32 ZSCAN4 ZSCAN5A ZSCAN5B ZSCAN9 ZXDA ZXDB ZXDC

Column: 44319_2025_371_MOESM4_ESM.xlsx-Sheet1-Gene_alias
Genes (46): CARHSP1 CCDC88A CENPA CLOCK CRX DLX5 DMTF1 DYNLL1 ETV5 FIGLA HHEX HSF2 KLF2 KMT2C LHX8 LYAR MTF1 NANOS3 NFATC2 NFYC NOBOX NR1D2 NR1H2 NR2C1 OTX2 PLAGL2 PRDM1 SATB1 SOHLH1 SOHLH2 SOX13 SOX17 SP1 STAT3 SUB1 TBPL2 TCF3 TCF4 TFAP2C TOX ZBTB39 ZGLP1 ZNF155 ZNF281 ZNF419 ZNF574
